Paper: PMC12261343
Gene lists read by software from the paper's tables and supplementary files (Rummagene). Names were converted to human gene symbols, whatever the organism studied; row order is not kept.

Column: Table1.docx-0-Antibody
Genes (13): HAVCR2 CD28 CD4 IRF4 CD274 GATA3 LAG3 CTLA4 IL7R CXCR5 NGFR CD69 ICOS
